Gene lists read by software from the paper's tables and supplementary files (Rummagene). Names were converted to human gene symbols, whatever the organism studied; row order is not kept.

Genes (2274): LAMC1 EMC9 TUBA1A MFSD6 ALDH16A1 RCSD1 ARB2A GPAT2 HNRNPM HSD17B12 TNF MAPK13 MB21D2 VASH1 CXCL10 RAP1A RNF207 KCNE5 SH3TC1 EPB41L3 SIMC1 ALPL ZNF121 COL6A2 METTL27 FAM89B RGS11 TIMP1 VEPH1 KIF1B CYP7B1 PEAR1 CGREF1 UBFD1 ZWINT CHRDL1 NLRP2 STAB1 SERPINF1 STEAP2 RAB14 COL3A1 CLEC11A MED10 GPR150 TRIO LYSMD2 CHST12 CCL2 SYT5 MGAT2 CNP ACSL1 TBX5 ADAMTSL4 AKAP19 FAM91A1 CEP55 ANKH IL4I1 JADE1 REM1 ZNF93 TSLP RAC1 DERA TNFAIP8 LRRC2 POLR2M TNIK NEK2 POLE2 ADGRG6 TNFAIP3 VLDLR QDPR C5 ADA ADAMTS17 PLCL2 NQO2 CREB5 SIPA1 SOX6 IBA57 UBE2E2 ENTREP3 SPOPL PTPN20 NUMBL IL36B RFTN1 RLIM MALL LARP6 ATP2C1 THAP10 ELOVL5 CXCL5 CARNMT1 H1-5 ANPEP C1orf122 TBC1D16 AKT2 IRAK3 FRAS1 ADCY3 CACNA2D4 ZFYVE28 FUZ TARS1 MBTD1 CTSW DCUN1D1 HNRNPA1 PLA2G4A ZC3H7B TRADD GCFC2 RPA3 OSBPL8 INPP5A PDGFD TBC1D19 TNFAIP2 TGFB3 TRPV4 NNAT NMRAL1 RANBP17 MOB3B EHBP1L1 ABCA9 H3C12 DCTN4 RPLP0 GLRX2 NUDT10 H3C2 HS6ST2 PODN PRC1 CTTNBP2 FAM8A1 CXCL8 CSMD2 GNG12 SEMA6D JCHAIN AKAP11 RIPOR3 LLGL1 ANO5 CHPF CA5B ZNF628 SPOCK1 MYO7B NXPH3 EFS ENPP2 GPC4 PRKG1 SERPINH1 IREB2 HNRNPA1L3 C6orf120 TSPAN7 CST2 ELP1 PANX1 SLCO3A1 TNPO3 ANXA1 SMIM20 LRIG1 NIBAN1 F8 CHAF1B OTUD7A PDF GJB2 GATAD2A CIBAR1 GPR137C CASP10 SCAI DGAT2 BAZ1B LRRK2 DBN1 IL36R CRIP2 CACNA1E GALNT12 HINT3 MYC CENPU CCNB2 CEP72 H2BC9 PPP1R3F IL1R1 DPY19L3 NOTCH2NLA CHI3L2 LIMCH1 CYB5R2 TMEM132D BMP1 RNPEPL1 GJA1 EFNA1 RTN3 AMOTL1 ABCB10 PPP2R5E MARCHF1 HOXD4 DNAJB14 KCNT2 EYA4 PCDHB12 ZNF518B MYO1B NAXD SDCCAG8 AGTR1 ADAMTS3 TSPAN33 LRRC58 FLNC BEND6 ECHDC1 LBX2 ZXDA SNX29 AURKA CERS4 PCDHGB3 FAM149A L3MBTL4 FKBP10 PPIL6 EN2 GOPC SGMS2 DDIAS LAMC2 TRDN MYBPC2 CSF3 JAK3 PSMA1 VPS26B CLU HCK ROR1 LURAP1L SLC6A13 LARS1 RCHY1 PPA1 CCDC180 EGR1 PLK1 MYCN PRKDC MTFR2 FCAMR DCK USP18 PCDHB3 BNC2 SETX KISS1 APPL1 TOR1AIP2 PKIB LDHC RAB21 MED13L H2BC7 H3C8 GMDS PCNX2 JOSD2 ENPP4 BCS1L PIMREG SCARF2 LUC7L2 RERG UBE2G1 CCL11 ESRRG BLTP3A P2RY6 RAB3GAP1 TUBA1B FCHSD2 AKAP13 PI4K2B IL1A TPCN2 DCDC2C SGO1 BIRC3 NAALADL1 FBXO42 PCDHB7 DAZL RRM2 CCDC80 SCUBE3 PCSK9 KIF5C CDK19 PPDPF SSC5D ITGB8 CLEC14A PCSK4 PUS7L RANBP9 NECAB1 SLC30A1 TLR2 KLHL33 PI16 TIMP4 CPE SHOX2 FREM1 ADPRHL1 MARVELD1 CLEC3B RPS23 ZBTB45 RPL6 ADAMTSL5 ZNF454 ZBTB10 ZNF197 C3 ACTR8 NKAPL PCBP3 KPRP FES LTBP4 FBLIM1 ISLR ZNF367 BCL6B OSCAR CXXC4 SOX11 CARD11 PAPPA2 FBN1 CILK1 TIMM23B SYN1 RAMP2 CACNG8 DCTD C1R HNRNPA0 TMEM200B SPC24 SERPINB7 NAALAD2 L3HYPDH PLIN3 IFNAR2 MAPK10 LOXL2 COX7A1 AURKB EID1 HAND2 WARS1 DUSP16 IDH2 HASPIN BIVM KLC1 AP3S1 PLAA ANK3 SUV39H2 KRT18 CLIC6 GTSF1 TMEM263 GNL1 FAM151B PHTF1 POMK SLAIN1 EIF4EBP2 GNPNAT1 PNMA2 CDC20 KIF18B ZNRF1 ARFRP1 SPAG5 LPGAT1 KRT7 UBL3 KCNK2 AMMECR1 E2F2 MYBL2 ZFR MARCKS FAM221A FBLN1 YPEL1 SH3RF3 EPHA3 HLX IGF1 MED16 KRT8 IL1RN ZNF800 NPIPA5 EMP1 MAP10 DACH2 SLC16A4 MYH11 SLC35F5 PDPK1 LIPA TRH CENPF KIF15 PLK4 ZNF507 CFD NOTCH3 B3GNT8 CUBN BUB1 SFRP4 ACOT7 ISOC2 C14orf132 FAM90A1 IPMK SLFN5 KRT31 CACNA1H ACOX2 TMX4 NOTCH2NLR PDE5A HGD CREB1 PLPPR4 SORCS2 PHETA2 COL22A1 VARS1 NCKAP5L DMRT2 CENPO NFIB HNMT ROR2 TRIM36 TTC19 SPECC1L NCAPH SMO MYH13 H1-3 RGS6 CES1 CRACD NFIX FCRLA ACTRT3 PYGB BCAT1 TCTN1 KIAA1549L LINC02798 ZFP82 DLX3 FAM120B COLGALT1 NBPF26 CD109 DUSP8 BCLAF3 DNAAF9 DTL JDP2 ZDHHC15 FBLN7 ADGRE2 HTR2B PDCD1LG2 TACSTD2 ZNF404 SLC66A2 FILIP1L PRKD3 CRTC3 SAMD9L TCF7 SACK1H RND2 COL14A1 TTK MTM1 NMNAT3 ELFN1 KLHDC7B NKAIN4 SLC2A5 CCDC3 OIP5 DACT3 TACC3 GNA11 DHFR RPS9 NCBP1 TRABD2B SGCE HYCC2 TSC22D2 ZNF283 COL6A3 PDGFRA TNKS PCSK1N SRPX PSKH1 SH3BP5 TSHZ2 ACACA NUDT19 SDR42E1 ADH1C ZNF426 SKA1 FANCF TTC39B TMEM170B OAF GRIN2D MEIS3 KCNK1 KRT19 RIN3 PROCR H2AC17 SPON1 ATOSA CD248 ZFAND3 SESN3 BLTP2 POC1A PHEX RORA ROBO2 LUM EIF2S3 HMMR ZNF677 INSYN1 KIF23 ZWILCH CMPK1 PTPRH KCTD20 MZT1 FAABTP DDR2 ZNF529 BIRC5 PAMR1 SHPK KLF3 SLIT3 NYNRIN SBF1 TRIB3 HECW2 THSD7B FEZ1 CDA MTMR9 TOP3A SLC2A10 PLAGL1 C3orf80 PTGER1 PPARG NUDT11 DNAJC4 VAMP7 CYB5R3 PDS5B STAT4 DENND6B DCLK1 KLF6 IL34 CRTAC1 DPYSL2 APBA2 RECK BPGM GPR153 RNLS CYTL1 IQUB AASDHPPT PIWIL2 ASAP1 ZNF708 JMJD8 SOCS1 HEPH RPL22L1 IFNAR1 CCDC149 INO80 ZNF22 TEDC2 CDC42EP5 CFAP410 ABCA6 STON1 PLPPR2 MEIS2 NR4A3 PARVA SGPP1 PCDHGA11 PHACTR2 ZNF469 SH3RF2 BST1 TP63 ADGRA2 ZFX ATL3 IRX3 GPRC5C TOMM70 LGMN AGGF1 BBLN YY2 ABCC9 STAG1 TBXA2R REST DYRK1B MEGF6 SNX6 UBE2D1 TPRG1 ZNF324 FUT4 UBTD2 DOT1L SLC24A3 LRRC15 H4C5 PPP1R16A OLFM1 SDC2 UBR7 DOK6 KIF24 TBCD PLEKHG5 SUMO2 LBX1 SLC12A6 EXO1 RHOD ITIH5 SFRP1 GABRB3 NBPF10 HSPB2 C1QTNF5 ABCA10 TCIRG1 TXNDC5 PLXNA4 IKZF5 POMT1 PPP3CA DIRAS2 PICK1 PKMYT1 HAUS8 PDGFRL PKD1L1 TK1 MIS18A KIF4A CCDC152 PCDHB5 MICAL3 SYPL1 FSTL1 IQCH FBLN2 NPHP4 UPK1B VWF TRIM61 TATDN2 ICMT SPTAN1 TMEM132A CRACR2A NPAS2 WDR48 PCOLCE2 POMC ATP1B4 CCPG1 HIF1AN RAPGEF1 PIGX CNOT6 ZNHIT6 ECM2 CH25H OLFML1 PCDHGA9 CDKN1B NLGN1 FHL2 HJURP GSC NEMP2 RIPK3 MBLAC2 OPN3 DYM MFAP5 KCNJ8 ITPR2 TNNT3 ATP8B3 PTGS1 RAD54L PABPC1 TRPA1 KNL1 LSM12 P4HB BGN ARHGAP20 CPEB4 DEPDC1 FAM111B DYRK2 PCDHGA7 UBE2B CLTB SKAP2 RNF144A ETFRF1 TMEM65 C1orf54 PYCR1 PRKG2 SSBP4 GTF2A1 EMILIN1 TRNP1 CCDC170 IARS2 RBSN MTAP WDHD1 PCDH1 SULF2 PEAK1 HAS3 SLC16A6 F2R GRIA3 PARPBP RRAGC SMC4 LRRC4C DAPP1 KCNJ12 MAEA SPTBN1 GFPT2 MEOX2 POFUT1 CRIPT DYNC2H1 TCF19 IRX2 MAMLD1 PGLS GTSE1 GNRHR CENPA HHIPL1 LRRFIP1 LARP4B MAD2L1 ARPIN BACE2 ASF1B KIF3B CPVL EZH2 FEM1C TSPAN32 FAAP20 WWTR1 TRAPPC12 UBXN2B RHOQ SFRP2 TMX3 SEMA5A CCNE2 AMIGO1 IGSF9B SMARCA2 NCAPD3 PCSK5 NCAPD2 BPI DDX43 NDNF CENPN NFKB2 FAM171A1 SPC25 MCM10 HOXD8 LACC1 EMX2 MYO5A RAD50 ZNF678 GASK1A KCNA1 DOCK6 PCSK6 TAFA5 SCT MYCBPAP CMPK2 VGLL3 CYP4V2 PTPRD CENPM ADAMTS1 TOP2A DAW1 PLS3 COL4A5 HEY2 DOHH EEF1AKMT2 SLC9A7 GARIN1A CTSK ECPAS ASB2 LRRK1 PABIR1 TAF7L SPPL2A SACK1D LONRF1 EFCAB13 EFCAB14 ARF6 PSMC5 GMFB POU2F2 SUZ12 SLC1A1 RACGAP1 MYLK2 TENM4 DENND4A TNFRSF9 RUMY2 PCLAF ENKD1 TMEM255A DCPH1 TRAF2 TOP1 KIF14 CASTOR2 RNF10 ADCK2 RPL22 CDCA3 QTGAL FOXC2 IQGAP3 XPNPEP1 RAD23B CHMP3 DCP2 H2AC14 WAPL FABP5 PRMT2IP CSE1L SHOX ZNF382 SDK2 EPB41L4A C2orf69 ZNF503 CFB MAP4 AVEN PCDHB6 LPCAT1 ZHX1 CADPS2 F2RL1 LRRC32 AGPS IQANK1 ADGRD1 FUT8 MAB21L2 SLC16A7 FAT2 SLC4A4 WNT10A SLC13A3 FIBIN TMEM240 SEC63 DLGAP4 PINLYP TP53 EPDR1 PAQR9 LOC102724428 FBXW2 ZNF681 KCNJ13 LRRN2 LDAF1 IGF2BP3 STK25 NCKAP5 BCAP29 HOXD3 ISL2 SRD5A1 SCFD2 NDN CERCAM PTEN NPW FNDC1 DCTN1 SCOC CNIH1 KCNC4 EBF4 CXCL1 FAM53A VASN ZNF737 RGN AP1M1 SMS RBPMS HTRA3 NPDC1 SAE1 ATP2A2 PHF20 LDHB PLA2G15 LSAMP ZNF710 CABCOCO1 CENPS CAMK2B CCN4 ZNF385B NDP PCDHGA10 AGAP9 NCAPG2 AHNAK2 FCGBP CHODL RAPH1 CBR3 CDH10 PRPH2 URB2 TMEM43 CD81 FZD8 SRGAP2 VEZT CCDC158 TMEM121B ZDHHC21 CDCA8 PDE2A ANLN H2BC10 CDKN3 FAIM2 COL9A3 DOCK1 SYNC GLG1 FAM135A ITM2B RNF125 ZNF727 NHS CYP39A1 SPRR2G KLHL13 PTGS2 MBTPS1 HNRNPAB DUSP22 ARL15 C16orf86 SMAD4 SERPINB9 PIK3CA ERAP1 CAPN15 KCTD1 GAS6 RARRES1 MYH10 MOB1B CDC25C PKDCC SNCG SH3D19 RNASEH2B NUCKS1 TRANK1 PPP6C HSD3B7 SCUBE2 AIDA ADGRG2 SFT2D2 RUBCNL ZBTB34 ZXDB ALG10B CPEB3 DHX36 CENPH MCM6 ZNF214 PALM MASTL CCM2 FAM20C EIF1AX LATS2 DNAJA4 MB TDRD1 CPZ CDC25A SPSB3 CTHRC1 RELB HDLBP RNF168 PRR7 MYH15 ERG ALG10 CD164 LHX9 LMBR1 PACSIN1 BPNT2 NCAM2 CELSR3 CADM2 SNX9 DALRD3 EHBP1 KRT33B PODXL2 YWHAH MOXD1 APOBEC3B KCTD16 CACNB4 PTPN14 SEPHS2 EBF1 SYNE1 MINDY2 C2CD4B PTPRN2 UGT2B4 GRSF1 ZKSCAN1 PRELP ANKRD2 SDHD EIF3C GPRASP1 PLA2G2A GXYLT1 H2BC14 CMYA5 LATS1 AP2A1 ANGPTL1 RNF135 PHF10 EPN1 SETBP1 RIBC2 E2F1 KREMEN2 DNM1 GAA INAFM1 BLOC1S4 RAB27A KLHL35 VHL ESYT2 CPXM2 MTARC1 KLHL9 ZNF726 METRN H3C10 MOCS3 PCDHGA4 GRIN2A CDT1 EIF4E3 PXDN HSPB6 LGALS1 RBBP7 LRP3 LRATD1 COL16A1 WASF3 AGTPBP1 UHRF1 MMP28 THADA CLIC2 P3H1 WDR82 PPP4R4 ZKSCAN7 RPS6KA6 FAT3 IRX5 NUP155 OMD EXOSC6 PCDHGA3 ABLIM3 KRT14 ANTKMT ASH2L GINS2 C1QTNF12 KLHL29 SNED1 KIF11 MCU CTAG2 SLFN11 KIF5B TNFRSF11A PLXNB3 ADCY4 SELENOP RAD51 SLC45A4 NEK9 CTNNBL1 INO80D BUB3 ARPC1A TDRD9 STMN3 ZNF706 ADCY2 FSIP2 THSD4 MBTPS2 RRM1 TCEA1 FMO4 GNB4 CRAMP1 SLC2A13 FANCI TMEM44 PAQR4 F10 PCDHB9 IBSP HSPG2 ARHGEF37 IL32 POLA2 ASPNAT RUNX1T1 BICC1 SRP9 PKD1 NAA30 CCDC85B RNF212 H3C7 RAD51AP1 TECPR2 KRT34 SOWAHC RNF19A NSD2 WDR18 IL6 PTGIS NKAPD1 FHL1 PPP3CB PCOLCE HDAC4 ZNF138 IL36RN RETREG1 GET1 C1S CTXN1 SLC25A22 PDE8A H6PD CNOT12 ITGA9 RAB4A CHRM4 SLC28A3 VIPR2 ALAD RBM46 HCN2 PCDHA4 TWIST2 RO60 HENMT1 SNCAIP PIGZ CLSPN ARID1B KIAA1755 EPGN ZBTB47 ACAP2 ZNF829 CKAP2L PWP2 AFF3 ZFP3 GPRIN1 SSX2IP FMO3 SMIM14 HIC1 FARP1 DSTYK VPS51 PDIA2 CAMKK2 MKI67 TARDBP MCF2 TERF1 CSMD1 SLC43A2 ABHD13 BABAM2 SLC39A11 STK17B SPA17 TLNRD1 TMEM160 GOLM1 EVC2 ACVRL1 PTGES3 MAB21L1 RAB15 GUCY1A2 FAM120C PALS2 MMP12 SLC39A6 IL18 SERBP1 PABPC4 DLX5 ELK4 MIGA1 GPR137 CCSER2 ZNF892 USP22 METAP2 TMEFF1 TMEM51 MEDAG CCDC71L CDC6 RADIL ITGA4 PTN TMEM232 ASPM ARHGEF2 HID1 FAT4 FOSL2 RAB38 COL5A2 COL15A1 CHTF18 GPRASP2 ZNF257 MEOX1 CHIC1 LIN7C PCDHGB2 GINS4 EVI5L WNT2 NDUFA11 C4orf54 SLC6A1 FAAP100 NFASC SBSN AIF1L LXN NFIL3 ZNF280A GJC2 ERC1 SPON2 FOXL2NB C21orf91 NLE1 FAM194C CRISPLD1 TRAF1 CXCL6 COL12A1 MYO1E DMKN TASOR H2AC16 ZNF148 AZIN1 KANSL3 FMOD DPY19L4 DSN1 FXYD6 PPIC ERCC6L UBE2C CDX1 MN1 FAM43B GOLGA3 TADA2B RASL12 LGR6 EML1 ZMPSTE24 TOPBP1 KIF2C SELENON CHD1L GAS7 ZFPM2 MXRA8 SOD3 RTCA ERAP2 DCTN5 AFAP1 URI1 SAMM50 PLXNA1 FSD1L MAP3K6 MBD3 ZNF43 RPS21 POSTN ZNF639 WNK4 ABLIM2 PARP12 TRA2B IL15RA HCLS1 SYT7 ALDH9A1 LINGO2 BID PAPSS2 CATSPERT IMPACT HS2ST1 ACTR2 MICU3 STYX ZNF560 LOC102724560 SRGAP3 ARMH3 EDA PARP15 CARD16 STARD13 CRYBG1 FGF11 HOXD9 KRABD1 GATD3 HSD11B1 MFAP4 MND1 ACE TMEM64 ABHD17B PDCD5 CCNI RNF138 KLF8 PAK2 NIPBL ADD3 CDCA2 NUP43 HIVEP3 LRRC3 JAZF1 TCFL5 BCHE LRRN3 EDNRA CDK9 DLD TBC1D9B GPR158 ZBTB37 NICOL1 MAST2 RUSC1 PCGF6 SH3PXD2B FOXE1 LOC102724200 THOP1 SPIN4 LMO4 IARS1 GABPA DIAPH3 FBXL4 NFATC4 GCNT1 INPPL1 ZNF518A LRRC47 INSIG2 ACKR4 PRG4 DAPK2 BMPR1B NELFB OSTN DCAF17 MFGE8 H2AC13 ADAMTS2 GATA6 ACTG2 TP53I11 TTI1 MECOM TMED7 WDFY1 SVEP1 TRIOBP FGF16 ADAM23 ACVR1 PEG3 MAPK1 SMC2 ALDH1A2 EHD1 PDLIM2 SCARA3 UBE2I ZBED1 NHSL1 ASS1 IL18R1 BRD4 GNG10 ADNP TMEM200A ADCY1 IL17D ZNF284 ACP7 AK3 TIMP2 KHDRBS1 COL5A1 PLP1 MELTF CD55 CARS1 ZNF460 AKAP12 ALDH2 PRSS12 ADGRL1 FAM162B SLC6A17 ENPEP RNF170 CDC45 PRRX1 MCUB KCND3 PHF6 IGSF10 LRFN3 CRABP2 CDK16 ARHGAP1 CXCL2 NAALADL2 MAPK11 PIWIL4 MRPL23 DIS3L2 MICOS10 ZZEF1 PRICKLE1 PAPLN CLGN CREBL2 NUF2 RHBDD1 PREX2 FJX1 LGR4 PURB MEX3D C3orf70 ZNF506 VSTM2L PDIK1L ZNF486 CCDC18 ANAPC4 TENT5B ABCA8 MRPS28 IHO1 KBTBD8 SCN3A ERBB4 PCDHGA5 MASP1 STX7 TRIP13 AQP9 CMKLR2 FBXL7 MSH3 POLA1 FAM20A SUSD2 MAP1S ARSB FMO1 PTGER3 ERLIN1 MRAP2 PRR11 CCDC92 RNF122 ZNF408 ARRB1 RASSF2 SRSF1 LSM5 PI15 LRCH2 KDM4A TBL1XR1 LOXL3 DLGAP5 SLFN13 FOXC1 FGD6 CMAS RNF152 NEB PLEKHA4 PIGN CIMAP1B OGN TLE2 IL33R CKMT2 PHF13 PDE3A ITPK1 CDCA5 PPM1L KCNMB4 ZFP28 NUDT1 SMIM15 BMI1 SAPCD2 GALNT4 SH3BGRL2 QSOX1 TAC1 CCL13 UGDH DSC2 USP14 PLEKHG4 TBCEL TMSB15A DICER1 ALG13 TM6SF1 ZNF474 AJAP1 PHF19 PITX1 MZT2A EMILIN2 MELK CASD1 DOK5 TRAPPC2 SEZ6L2 MCTP2 CACNA1C TEK BMP6 MGST1 TTLL11 NEIL3 RELN SNX7 ITM2A TPBG MFAP2 STXBP2 PRKCZ VTI1A ATP11C MYO1G VDAC2 CHP1 CYLD TBC1D8B MALRD1 ARHGAP28 ZC3HAV1L RBMS3 GHR LAMA4 GJC1 POLQ JUN EXOC3L4 RNH1 RUMY1 APOBEC3D KPNA1 TRAF3 KIF2A PBX4 DESI2 DCAF10 FKBP9 CDC73 KNSTRN IQGAP2 CRHBP COL5A3 TES TIGD4 CHSY1 IFT80 GABBR2 DCAF5 ATL1 MAPK8IP1 TRIM41 BCAP31 LYRM7 ARSG FAR2 COL1A2 NPR1 LOXL1 USP25 TMEM150C METTL26 STAC FLRT2 ZNF572 GAR1 PRLR PPEF1 RASIP1 ZNF695 PDPN SH2D7 PLXNA2 ZFP37 KIFC1 PPP1CB ZSWIM5 PLCB1 MIB1 LENG9 CNTNAP3B ZFP42 ARHGEF4 GLIS3 GLYATL2 IGFBP6 ZYG11B VIM XPNPEP2 PPM1B C1QTNF3 ANP32B EEA1 GPC2 TRA2A LNX1 SUGT1 CCN5 FBXO28 TMEM200C CACNA1D FASN HIC2 CCDC6 SERINC5 LRRC41 FAM234A SMARCAL1 ADGRG5 CD40 S1PR2 AEBP2 SRGAP1 LDB3 DNAJC15 CXCL13 CYP46A1 PLCE1 PRDM1 ANKRD65 TCF12 COL6A1 RCAN1 SRP68 RBM15B LONRF2 FGFBP2 H2BC3 COL21A1 CYB561 CENPL NAAA BAIAP2L2 EFEMP2 HOXA3 AP2B1 SHCBP1 LTBP3 FAM180B ROCK2 TMEM178B GRHL1 SGO2 GCNT2 PHGDH ABCB5 ZEB1 BRMS1L ASPN PURG ANGPTL5 AAK1 SLX9 PLPP3 RGMA RGS14 GTF3C4 PRRX2 RTL1 MYCT1 CACNA2D1 GTF2IRD2 CYP1B1 IDE PCNP RCN1 EPS15 DOCK7 JMY PCSK1 BRCA2 TMEM106B SPTSSA ARL5A POGLUT3 BSCL2 BUB1B CCNYL1 CFAP157 GLDN C19orf12 THBD NEK1 APBB1IP TPX2 GLUD1 FOXF2 MYH4 TMEM100 SLC22A3 PGGT1B THOC5 WASF2 CXCR4 PBX1 EMID1 PTHLH ZNF793 NACC1 USP38 LMO3 PARL YEATS4 AGAP1 RRAS RAB22A EGR3 MAN1A1 COL6A6 RGS22 RBM27 HIRA HAVCR2 TELO2 MAP3K7CL RTL9 ADAM10 ADAM32 PSMG2 AP3B1 PLTP FBXO34 MACROD2 B4GALNT1 CCR10 ATF5 ZFTA IGFBP4 CBLN3 NDUFB11 AIRE FAM131A RSRC1 SRGAP2B DSCC1 XG CHIC2 KPNB1 ACOT1 KLF2 KCTD12 ZNF273 PDGFB C9orf85 AEBP1 AGMO PCDHGB6 RHOG ERMN ZG16B CTIF SLCO4C1 WDR76 GPC6 TSPAN17 GYPE NHLRC1 MCM3AP CLOCK SEMA6B CSGALNACT1 KIF20A FBXW5 TAOK2 ZNF883 HMCN1 H2AC7 IRF4 COTL1 SGCB EIF5AL1 CHML QPCT ADGRL2 KLHL3 AGPAT3 RMI1 TYMP DNAJC22 NAA60 MRPL19 NDC80 HRCT1 ABI3BP CFAP20DC RHOJ FDPS TJP1 TNXB H2AC11 ANKRD35 DDX42 PCDHB16 SNRPE NMI APOLD1 FOXO3 SERPING1 FAM241A TSKS GOLPH3 CD200 H3C3 SYAP1 BLM UCHL5 STRN3 PIGT CNKSR2 SOCS6 CDK1 ATAD3A DCLK3 LMNB1 SPTLC2 NALF1 CFAP97 IL20RB TRAF7 CDC50B CLIP1 ZNF668 CYGB ADD2 USP9X ARID1A ANKRD6 MARCKSL1 TYW1B CHIT1 EXOC5 HNRNPLL TLCD3A PPP1R12C ZNF501 CIP2A MDM4 COL1A1 SLC35E2B TMEM204 RASSF8 DCN ZBTB42 EEIG1 NIPA2 MARCHF5 LRRC49 C1QL3 KCNQ3 PENK SNX18 TMEM229B SYT16 MARK1 ALDH1L2 ZBTB26 ASAP3 AKT1 WIPF1 ESCO2 CREB3L1 CEMIP COLEC11 PTGIR FZD7 YTHDF3 GOLT1B OTUD4 ZNF428 LMBRD2 UBE2R2 DDAH2 SDC4 MAFB FBXL3 APOE RPL3 BCR F2RL2 DDX1 STX16 FAM124A DRC2 C6orf132 UBE2W CPXM1 NPNT WNT9A MKRN3 NOVA1 TROAP GID8 TBX15 FBLN5 MYEF2 ZNF578 SDHC RTN4 NCAPG TRIML2 STT3B CEBPD CCNB1 DCHS1 RUNDC3B NAA50 GRK5 FBXO5 MGRN1 KRT75 LCLAT1 CYS1 SGTB CNTNAP1 PLVAP KLF12 FBL DENR CYP11A1 NUTM2D TEDC1 KLF9 RECQL4 TRIP12 B4GALT6 CUX1 ZNF853 C6orf62 SLC37A3 B3GALT4 CCL7 ENO3 CLIC4 NID1 SPTB TRAK1 COG4 FAM20B TMEM131 ULK4 MMP11 MYO1C MCM4 LOX TMEM102 NID2 FKBP11 DENND2A BYSL SMN2 MAZ KLF17 COPS2 ZNF568 ZNF626 ZNF787 ARHGEF25 PDXK UBA5 PLD5 ZNF445 IFI27 CXCL3 FOXM1 CALM3 FHIP2A POLK ATG13 TLE3 OTULIN ASB1 H2AC4 INPP5D WDR3 EBF2 PERP DUT PAX8 CIT H2BC17 PLOD1 GRM6 LARGE1 ZNF618 JCAD GOLGA7B RAI2 FANCD2 NUDT4 NBPF1 CACNG4 GSTM5 GLYATL1 ASAH2 IFIT5 SCAMP5 STAT1 SLIT1 PTP4A2 DPYSL3 AARS1 LAP3 CASP1 CASP3 VWA2 TRPM4 MGP MBNL1 MRPS30 TXNRD3 CENPI EFEMP1 JAK1 SLC25A23 PBK TRMT2B SYNGR3 RGS10 CEP15 TLCD4 CST3 FHAD1 MYH14 CTU1 PCGF5 C4A SELPLG OXR1 TMEM41A ROBO1 PLAC9 CSNK1A1 MZT2B HHEX P2RY1 ACSL5 MCL1 RNF11 DEPTOR EIF4EBP3 ZNRF2 DKKL1 AMDHD1 SCRG1 MGAT1 CCNA2 FBXL17 NUDT3 DMGDH NOSTRIN WDR17 CTNNA1 PPP1R12B DBNDD2 TIAM1 CDH6 SLC16A5 USP1 CAB39 HNRNPUL2 VCPIP1 RPL36A RIC1 MATN2 BMPER PFKL GALNT16 MYO1F PDGFRB CD24 SKA3 H2AX GALNT17
Column: TJP-600-3313-s003.xlsx-Clusters_Objects-C0_2783_genes
Caption: 12 groups of genes with similar expression pattern (Fig. 5A and Supporting information Dataset **S7**)  Dataset S7  Click here for additional data file

Genes (396): SEC24D CAMSAP1 STK33 SRSF8 NGLY1 KRAS TMEM41B MSRB3 TUBB2A RAB2A SYNDIG1 MEX3B GPATCH4 CCNY HIKESHI PDZD8 HDGFL3 SPCS1 R3HDM4 RBBP8 ACSL3 SEC61A1 TRPC4AP CILP TBPL1 DRD4 PPP2CB DENND1B SGK1 GPX8 GALNT2 PPP2R3C MDFIC FYTTD1 KDELR2 SRM SLC33A1 SIAH1 FOXO1 UBE2Z GNA13 ATP5F1B DNAJB5 PSME3 BOP1 MAP1B DDX21 HYCC1 MORF4L1 CRISPLD2 CTTNBP2NL USP35 PAFAH1B1 TMEM9B GXYLT2 BBOX1 GTPBP10 SNF8 RAB30 XBP1 LEFTY2 RAP2A FERMT1 ADAMTS4 RNF2 CHFR WDR41 TMED2 CCNC RNF139 GTF2H3 FBXO25 PCK2 SEC14L2 PICALM RFC2 MTHFS EPB41L1 PRDM2 DAAM1 CRIP1 CSTA CSNK1G1 UBE2S DGKH DOP1B DENND5A LRRC34 MYL10 ZNF343 PHAX ZNF770 ALG9 NOL9 MAPK9 HES6 TMEM59L KPNA3 PRKAB2 SEC61G RDH10 ATP10A DNAL1 AP4E1 TENM2 PTPRC CCN1 LHX8 C17orf107 DIP2C HAUS2 CHST6 WDR55 RAB5IF LCA5 SH2D4A FBXL12 FUS BOK FADD HOOK3 TRPM2 MYO1H ATXN1 SHOC2 UTP4 ANOS1 EIF5A NREP DNAJC2 TRIM59 PCNX1 TXNDC17 AUTS2 MXRA5 KCNAB1 BMPR1A MTMR6 WDR4 PAQR3 ARSI SLAIN2 PIGW RUNX1 PUS1 SLC41A2 PALD1 HAUS7 CLPTM1L EOLA1 ZNF704 TC2N FCER1G RBM7 RAP1GDS1 RNF126 KRT10 TRPM7 TGFB1 OSBP SLC4A2 IGSF11 DOK1 TMEM268 AGFG1 OTUD7B HOXC8 MEX3A TTC4 NGF ZNF777 IGF2BP1 RHOA TASOR2 CBFB MAP7D1 PPP4R2 NUS1 SNX24 THAP5 PACS1 GDF10 FAR1 KATNBL1 NEBL KDELR3 TGFB1I1 ARHGAP30 EVI5 PRDX3 DLC1 SLC35A3 FGF18 COPG1 UAP1 SKI FOXP1 GRB10 GNB1 ZNF569 DAPK3 TPD52 ACTR3 ARL6IP6 G2E3 FBXO45 MOB4 RPGRIP1L VCAN DNAJC5 ARFGAP1 ARHGEF16 SLC10A7 ORAI2 TMEM47 SSPN ADSL STK17A BTF3L4 CMIP GLO1 BRINP1 NARS1 ZNF532 PRDM6 SPIN1 HSPA12A FAM204A TMEM45A KCTD21 ATOSB CILP2 ACTR1A ILDR2 MYO9B LIMS1 RUNX2 SEPTIN11 ERN1 C5AR2 SERP1 VKORC1L1 TMEM184A MBOAT2 B4GALT2 RANBP1 USP42 DOC2B NRAS DPT UBE2V2 LRRC17 TNFAIP6 SPAAR GLIPR2 EMC6 SLC30A6 TMPPE KL NPLOC4 PIPOX PGM2 ARL4A MTMR2 SRP19 CLEC18C SPARC MTHFD2 KLHL28 LYSMD3 UBE2J1 TK2 MYADM MINAR1 RFESD KDM1B ZNF654 NF2 ENPP1 ARPC5L CCDC8 MTG1 SMTN SCYL2 NADK2 CYCS RBAK TCIM STRAP WNT11 RASL11B NDUFC1 PCDH9 VAV2 SH3RF1 UPRT IBTK TUBB6 C1orf53 PLEKHJ1 GBP5 MAGI3 TMEM107 LGI2 EVL PITPNB RHOU ITGAV EIF4EBP1 HAS1 HIP1 TFG SLC7A1 SLC49A3 ZNF699 KIF3C RAP2C FHOD3 GDPD5 SLC35B3 CELSR1 NAA20 KLKB1 ME2 FAM168A TAF13 NT5DC2 HOMER1 POLR3D SNRNP27 ZBTB41 DYNLT3 TAX1BP3 RAI14 DDAH1 ELOVL7 TRAPPC11 KATNAL1 BACH2 USP46 IGSF6 CDC42EP1 GSKIP GRPEL2 NDST1 B4GALT1 GRK4 PGRMC2 NPTN ZBTB21 RAP1GAP2 STX12 TMEM128 UFSP1 CNN1 NEK7 TCP11L1 ITCH MAPRE1 ANO1 PACSIN2 C8orf33 LRRC8C P4HA2 CCN2 KDM7A DSG3 SLC12A4 SYT15B GLUD2 LRRIQ3 DCUN1D5 SPOP PDLIM5 NOP16 CA13 CSNK1G3 KCTD10 ALDH18A1 EIF3J SPAST CAPZB RNPS1 MAGED1 FRMPD3 CHRNE TRAM1 RAB11A DDX50 BAP1 CLASP1 CREB3L2 ARPC4 APAF1 NSUN2 PHTF2
Column: TJP-600-3313-s003.xlsx-Clusters_Objects-C1_457_genes
Caption: 12 groups of genes with similar expression pattern (Fig. 5A and Supporting information Dataset **S7**)  Dataset S7  Click here for additional data file

Genes (155): AMMECR1L RALB SRF PTPDC1 GSTO2 RPL7L1 FRMD6 DEGS1 INO80C FUBP3 COL8A1 ZCCHC8 C5orf15 YPEL5 UHMK1 CDH11 P4HA3 TNS1 LTBP2 PRKAR2A ROS1 CPM OAT EPHA4 RASD2 TGIF2 UPF1 BHLHE41 USP7 ARHGAP32 KRT81 ZMYM5 TBC1D1 SDE2 PMM2 ALG11 CDK7 SMAD6 SEL1L TOMM40 SMURF1 SNX30 COXFA4L3 ABTB3 KRT80 ARF1 TIPRL ACTN1 RHPN2 SEMA7A MAPKAP1 GALNT10 PDCD6IP CYP27B1 PHLDA2 SUCO AP1G1 CLIC3 CRLF1 MIA2 IFT122 ACTG1 ZMYND11 VAMP3 TSPAN2 DNAJB9 REEP3 PMEPA1 BNC1 PGM3 YME1L1 SSR3 GPT2 SRPRA DSP UBP1 ERBIN TGFBR1 PXDC1 SLC35D1 KIF26B CAMKK1 WTIP PSD2 DGCR8 H3-3B FURIN SAMD11 RPRM OSBPL2 S100A11 SLC9A1 MTHFD1L SLC7A5 QRFP CLTCL1 LRRC57 MDH2 CBX1 INHBA PPP3R1 DOCK2 SIAH2 SMAD7 KANK4 CDKAL1 ETV6 KCNG1 SPTY2D1 RYR3 PLXDC2 GOLGA6L9 FGF14 PNPLA8 STRA6 CALM2 PPP1R14C ARF4 NXPH4 IGF1R ADAMTS16 CTTN LOC124902436 ENAH SH3BP5L GSN DDHD2 SYN3 FBXO8 MAPK6 SELENOF COG5 COL10A1 GOLIM4 H2AZ2 YWHAB TSLIG3A MAX SALL4 NRBF2 RFLNB ATMIN MAGT1 PLAU SH3BP4 PBX3 TRIM39 YIPF5 BICD1 BAG5 TSPAN13 ADPRS UBE2A MPP4 OXSR1
Column: TJP-600-3313-s003.xlsx-Clusters_Objects-C2_184_genes
Caption: 12 groups of genes with similar expression pattern (Fig. 5A and Supporting information Dataset **S7**)  Dataset S7  Click here for additional data file

Genes (67): CLHC1 JPH2 PXDNL TMEM177 C6orf89 BANF1 ZFHX2 THPO ASTN2 SAMD15 NKAP VPS29 SLC2A6 TRIP4 CATSPER2 SGMS1 ZNF14 MTMR11 MED7 MLH1 ACY1 ARRDC3 TRMT1L MED20 MSTO1 TCEA2 METTL18 TOMM40L XKR9 SNRNP48 ZKSCAN3 ATIC LYPLAL1 ZNF319 FAIM THY1 COQ4 CARF STX1B SLC16A9 ADRA2C ZNF844 FTO HSPA1L CPT2 TSPYL5 TUT1 FAM114A2 SCLT1 ARHGEF5 CTNNA2 FMO5 TECTA PRCC EDC3 KLHDC2 ANKRD31 NCSTN ZMAT4 LCMT1 XNDC1N MRPL15 ATP6V1E2 FAM229B TMEM17 GANC PDCD2L
Column: TJP-600-3313-s003.xlsx-Clusters_Objects-C3_96_genes
Caption: 12 groups of genes with similar expression pattern (Fig. 5A and Supporting information Dataset **S7**)  Dataset S7  Click here for additional data file

Genes (268): VIT SLC66A3 FAM124B TNNI1 MYL11 ESYT3 TNNT2 STAC3 CD83 STON2 SLC7A7 ARMH4 GYG1 CECR2 MAL TRMT5 JPT1 MYLK4 RBM43 HADH DTNBP1 ADA2 MSRB2 MEF2C PRKAG3 EPHB6 ADRA2B CKB SRL PRMT6 TRAIP CEBPA THNSL2 MAPRE3 SLC29A2 STMN1 MYH1 CACNA1S MAP1LC3C OLFML2B BTBD8 VWA5A HOXA1 RXRG FBXO41 TAMALIN SLC22A31 LANCL1 POLR1E FLOT1 FLG ARX IFT56 CC2D2A SLC12A2 RIMKLB FGF10 DNAH7 ANKRD16 SMYD1 RPS2 JAK2 STYXL2 MCAT FYB1 AK8 MNS1 ACTC1 LAPTM4A PARP1 ESPNL CCDC106 VASH2 SLN PATZ1 RABGAP1L MYL2 SCD5 BIN1 SFMBT1 HHATL SORD NDRG2 TMEM119 ZNF517 TRPM3 CAMK1D HRC IGSF1 SBK2 ANO2 FAM171A2 OSBPL1A SERPINB12 MYBPH SPATA9 NCAM1 PAAF1 TM7SF2 MYL4 LRRC14B DLGAP1 CDC14B IGSF22 FLT3LG LRP4 APOBEC3F ST8SIA5 C10orf71 KREMEN1 LRMDA DHX58 CACNB1 MTTP HLF PTCD2 PCBP4 INTS7 PDE1A PDZRN3 EXOG CARNS1 MYOM1 SNTB1 TMOD2 CASS4 ANKRD39 BOLL COQ8B SLC24A2 PHKG1 ACTA1 SERINC2 APOD MYMK F13A1 CACNG1 ITGB1BP2 JPH1 GATM TJP2 DNMT3A IRF6 SNPH ZBED3 CALM1 ADPRM EYA1 SHANK1 HJV PROX1 IL26 SLC2A4RG CHRND RBFOX1 USP13 UNC45B C1orf105 CKM PTGFRN NTNG1 HYKK PLPP7 TRIM54 STXBP6 DMPK TXLNB FAM53B LMO2 SMIM5 SMPD1 CAVIN4 UCP2 MYOM2 LDOC1 KCNH2 AKAP6 KCNC1 HUNK SEPTIN9 HS6ST1 FOXD2 LSP1 RIPOR2 SELENBP1 NEU4 MANSC1 MYL1 ALDH1A3 E2F8 ZNF423 SLC9A8 INMT FILIP1 EHHADH APBB1 DAB2IP AGT DMTN TMOD1 PRUNE2 PLEKHH2 COLGALT2 CASQ2 TMEM97 ZNF772 CEP126 ITGA7 RYR1 ACTN2 PRTFDC1 SEMA3B TESK1 GAREM1 ADAMTS9 BCAS1 PRIM1 COX11 SEMA6C SMPX IFNGR1 MYOG NES SRPK3 PHF21B WWOX SORBS1 KLHL40 RPL3L SLC19A3 SEPTIN4 HES4 TNNI2 LRRN1 KCNB1 PITX3 FAM110B ADAMTS15 TNNC2 ERBB2 SLC25A34 SFRP5 HPSE LDHD UTS2R CDK15 ARPP21 TRAPPC9 TEAD4 FSD2 ABCA3 BAALC COX6A2 C12orf42 CAMLG DGKB GJD4 MAPK15 SPMIP4 ADAM33 KBTBD12 FGGY SHF PKN3 CCNO NPAS1 EGLN3 MYH3
Column: TJP-600-3313-s003.xlsx-Clusters_Objects-C4_331_genes
Caption: 12 groups of genes with similar expression pattern (Fig. 5A and Supporting information Dataset **S7**)  Dataset S7  Click here for additional data file

Paper: PMC9544746 (part 1 of 2)
